Gene lists read by software from the paper's tables and supplementary files (Rummagene). Names were converted to human gene symbols, whatever the organism studied; row order is not kept.

Genes (385): FASLG, CXCL9, GNA13, SLC6A8, MT1F, ZCCHC2, MTHFD1, CKAP2L, LACTB, BTBD1, H1-4, CTRL, TYMP, TRIM25, NDUFA7, FHL2, GBP3, PDCD1, TYMS, EPOP, THOC7, KIF2C, SLC6A9, MAPK1IP1L, MCM4, SLC16A6, KIF15, ACP1, HSPA5, ALAS1, APOBEC3B, SPDL1, FOXM1, DYNC1H1, CCNB2, MELK, UHRF1, SLC27A2, SPTB, SNCA, IFNLR1, IGF2BP2, ATP2A2, PDIA3, ITGAX, LRRCC1, GBP1, RBBP8, HJURP, TPX2, RACGAP1, UBE2L6, TXNDC5, CHI3L2, RHD, H2BC12, MT1B, SCML1, KNL1, CDC73, MT1X, IGFLR1, SLC31A1, TK1, SPC25, NKD2, CHAF1B, CCNA2, UPP1, KIF20A, SNX10, PCYT1A, VAMP5, MT1G, ZFP36, RB1CC1, FBXO5, EXO1, CYCS, CXCR6, JCHAIN, CAV1, SFPQ, DHX9, RIDA, PSME2, TGM2, FANCI, CA1, SPAG5, CENPN, ZBTB32, ERO1A, CMAS, H3C7, CDKN2A, PTMS, ZNF622, FAM3C, POLQ, PYCR1, HLA-DPA1, UBE2T, KIF4A, NFKBIA, PRELID3B, GBP5, CCL3, DDA1, RAD54L, SLFN5, CTSL, H2AC20, PSTPIP2, ANKRD22, MT1H, RMC1, CENPE, TMT1B, OIP5, ATF3, PLK4, GMNN, UBE2C, CDCA8, IFNG, IRF2BP2, PRPF3, PIMREG, GINS2, WDFY1, CD70, TNF, MZB1, NUF2, EPB41, CUL1, DLL1, HEXIM1, MND1, GBP2, TIMM17A, SDHD, CLEC2B, POMP, CALHM6, RGS1, PSMB10, TFDP1, DMRT2, MYL6B, DNAJC3, TUBB3, ZNF267, NEK2, SCARB2, CTNNAL1, LAG3, SIAH2, NRIP1, AIM2, CD2AP, ZBTB43, UBE2Z, BTG3, HLA-DRA, BAZ2A, HSP90AB1, CCNB1, SCD, PCNA, KCTD14, CD38, MAP4K3, GADD45B, RSRC1, JARID2, BPGM, KIF11, SQLE, MCM2, PRDX1, CCDC121, HMMR, SMC2, MYRF, CENPF, KIF23, TAP1, SLC14A1, ZNF611, C1QA, TIPIN, MPHOSPH9, KPNA2, CDKN3, DTL, GINS3, GLDC, AKAP19, STIL, IL15RA, CCDC50, IFI35, LGALS3BP, SHCBP1, ATP1B2, ELL2, TRIP13, H4C3, MTFR2, CKS1B, GPRIN3, GM2A, CA2, FANCL, PTTG1, CMBL, MSH6, RFC4, RCL1, RECQL4, CHEK1, STMN1, ZWILCH, SIRPG, CLIC1, MFSD2B, STAT1, MCM10, DONSON, CCL25, C8orf88, GPR174, HLA-DQB1, TUBB4A, RRAS2, TRIM69, CENPM, DLGAP5, CREG1, FEN1, HLA-DPB1, C6orf62, FABP5, ORC6, PLAAT4, TTK, RUMY4, GBP6, IL3RA, EAF1, SGO1, ATP6V1F, SPPL2A, HDGFL3, SIPA1L1, CENPA, SLC30A1, MT1M, PTPN1, SLK, LAP3, C1QC, AURKB, DHCR24, ACOD1, TPI1, CTLA4, KIFC1, SACK1D, MAD2L1, HROB, SERPING1, THEMIS, DNAJA4, SLAMF7, SNRPA, CALR, NPTX1, ETV7, PARPBP, PBK, RHCE, LY6E, CDC20, PCLAF, ASPM, UBFD1, GTF3C3, HAPLN3, TMEM158, HIVEP2, CDC45, MTHFD1L, MT2A, HDIP1, RRM2, EZH2, MINPP1, ATAD2, ANKRD9, BUB1, HLA-DRB1, GPR84, NEK1, FOXN2, DCK, CXCL10, CASP7, ATF4, CDCA2, PPA1, GBP4, ESPL1, UCK2, TENT5C, NUSAP1, SERTAD2, NDUFB10, BIRC5, NCAPG, TXN, CCNE1, MYL4, NT5DC2, SEPTIN4, C2, SGO2, CENPW, PATL1, WARS1, TOP2A, SECTM1, GFUS, POLE2, FBLN1, TIMD4, ICAM1, C1QB, CHAC2, TRIM58, USP6NL, MYOF, SLC39A8, IFI6, CDCA5, TNFAIP3, NCAPG2, CDCA3, RMI2, AURKA, CEP55, ANLN, ZWINT, MAPK6, CD8B, ABHD2, EPSTI1, RNF213, CDC25A, P2RX5, JUN, ACOT7, NPDC1, RAD51AP1, CDK1, IFI27, CDCA7, BOLA3, PRC1, TAPBP, NDC80, TROAP, PHGDH, ELF4, IRF1, PSAT1, SAMSN1, MT1A, MKI67, H1-3, SELENBP1, MT1E, TOGARAM2
Column: Table2.xlsx-Data-gene_symbol

Paper: PMC13668529
